Paper: PMC9893521
Source: Rummagene, which extracts columns of genes from supplementary tables. Genes are given as human symbols even where the study used another organism, and not in the table's order.

Column: JIR2023-3673094.nxml--Gene_symbol
Caption: also predicted the miRNAs that may regulate hub genes that we found (Figure 6(d), **Table 2**  Predicted miRNAPPARGFABP4LIPEFASNSCDDGAT2PNPLA2ADIPOQLEPCEBPA
Genes (10): ADIPOQ, CEBPA, DGAT2, FABP4, FASN, LEP, LIPE, PNPLA2, PPARG, SCD
